Gene lists read by software from the paper's tables and supplementary files (Rummagene). Names were converted to human gene symbols, whatever the organism studied; row order is not kept.

Genes (60): AKT3, ARPC1B, ARPC5, CACNA2D1, CBL, CBLB, CCL2, CLDN1, CLDN11, CLDN4, COL4A1, COL5A1, COL6A3, CSF2RB, CXCL8, CXCL9, DAB2, DUSP6, ETS1, FZD2, GLI3, GNA13, GNAI1, HLA-DPB1, HSPA6, HSPG2, IFNAR2, IL10RA, IL7R, ITGA1, ITGA2, ITGA3, ITGB1, JAK3, LAMC1, LAMC2, LIF, MAP3K8, MITF, MMP2, MPZL1, MSN, MYH10, PDGFRB, PLD1, RAB31, RALA, RRAS, SDC1, SDC4, SH3KBP1, SPRED1, TGFB1, TGFBR1, THBS2, TLR4, TNFRSF11B, TNFSF11, TNFSF4, VCAN
Column: oncotarget-09-28849.nxml--Gene_symbol
Caption: that high expression of 15 genes was associated with poor prognosis in PDAC (Table **2B**)  Candidate target genes regulated by miR-124-3pPoorly sitesITGA3RRASITGB1ITGA2RALASDC4SDC1CLDN1CLDN4CXCL9DUSP6COL6A3SH3KBP1FZD2MSNTHBS2TGFBR1LAMC2ETS1SPRED1IL10RAJAK3RAB31MITFLIFMYH10CBLBTNFSF11CCL2AKT3HSPG2COL5A1GNA13CACNA2D1CSF2RBVCANMMP2IL7RHLA-DPB1TLR4CBLCOL4A1TNFRSF11BIFNAR2ITGA1GNAI1ARPC1BCLDN11LAMC1PLD1PDGFRBTNFSF4DAB2TGFB1MPZL1IL8MAP3K8ARPC5HSPA6GLI3

Paper: PMC6034741
